Paper: PMC3445423
Source: Rummagene, which extracts columns of genes from supplementary tables. Genes are given as human symbols even where the study used another organism, and not in the table's order.

Column: v1.xml-Table_7-Gene_symbol
Genes (51): ADIPOR1 AMBP ANXA2 ARF4 ARHGAP15 ATP6V1B2 BSCL2 BSN C11orf24 C1S CHGA CLDND1 CPQ CSF1R CSNK1A1 CTSK DNASE1L1 FAIM2 FSTL3 GBP2 GORASP2 GPNMB HPCAL4 ICAM5 KCNAB2 KCNS1 KIF1A KIF5A LIN7C MARK4 ME2 MOBP NEFH NPY OPTN P2RX4 POLR3E PPM1H PTGDS RGS3 RNF44 S100A1 SLC9D1 SNAP25 SULT4A1 SUN2 TAOK3 TAX1BP3 UBE2D3 UGT8 VSNL1
